Paper: PMC11908047 (part 2 of 3)
Source: Rummagene, which extracts columns of genes from supplementary tables. Genes are given as human symbols even where the study used another organism, and not in the table's order.

Column: 12943_2025_2256_MOESM4_ESM.xlsx-Table_S3B_-_RNA-Unnamed_2
Genes (2465): A2M, A2ML1, AADAT, ABCA1, ABCA13, ABCA2, ABCA7, ABCB1, ABCB6, ABCC3, ABCC5, ABHD14A, ABI3, ABI3BP, ABL2, ABLIM1, ABO, ABTB3, ACAA2, ACAP1, ACAP3, ACKR1, ACOX3, ACP3, ACP5, ACSF2, ACSM3, ACTA2, ACTN1, ACVRL1, ADA, ADA2, ADAD2, ADAM12, ADAM19, ADAM28, ADAM33, ADAMDEC1, ADAMTS10, ADAMTS2, ADAMTS9, ADAMTSL4, ADAP1, ADAP2, ADAT3, ADCY6, ADCY7, ADGRA2, ADGRA3, ADGRB2, ADGRE2, ADGRE5, ADGRF1, ADGRF4, ADGRF5, ADGRL4, ADH7, ADK, ADM, ADORA2A, ADRA2A, ADRB2, AEBP1, AFAP1, AFAP1L1, AGAP1, AGAP2, AGL, AGR2, AHDC1, AHNAK2, AHR, AIF1, AIM2, AJUBA, AK4, AKAP12, AKNA, AKR1B10, AKR1B15, AKR1C2, AKR7A3, ALDH1A1, ALDH1A2, ALDH1A3, ALDH1B1, ALDH3A1, ALDH3B1, ALDH4A1, ALOX12, ALOX5, ALOX5AP, ALOXE3, ALS2CL, AMH, AMIGO2, AMOTL1, AMT, AMTN, ANG, ANGPT2, ANGPTL2, ANGPTL4, ANKRD10, ANKRD35, ANKRD37, ANKRD44, ANKRD65, ANKS6, ANLN, ANO6, ANO9, ANPEP, ANTXR1, ANTXR2, ANXA1, ANXA6, AOAH, AOPEP, AP2B1, APBB1, APBB1IP, APLN, APLNR, APOBEC3A, APOBEC3G, APOC1, APOC2, APOD, APOE, APOL3, APOL6, AQP1, AQP3, AQP5, AQP9, AREG, ARFGAP1, ARG2, ARHGAP15, ARHGAP18, ARHGAP22, ARHGAP25, ARHGAP29, ARHGAP30, ARHGAP31, ARHGAP33, ARHGAP8, ARHGAP9, ARHGDIB, ARHGEF16, ARHGEF17, ARHGEF19, ARHGEF25, ARHGEF26, ARHGEF4, ARHGEF6, ARL4D, ARL6IP5, ARMC9, ARMCX2, ARNT2, ARSI, ASB2, ASF1B, ASPHD1, ASPN, ASRGL1, ATF7-NPFF, ATG4D, ATG9B, ATM, ATP10B, ATP13A4, ATP1B3, ATP2A3, ATP6V1B1, ATP8A1, ATP8B2, ATP8B4, AVPI1, AXIN2, AXL, B3GNT3, B3GNT4, B3GNT5, B3GNT7, B3GNT8, B4GALNT1, B4GALNT4, BAG2, BAIAP2L2, BAK1, BAMBI, BANK1, BASP1, BATF, BATF2, BBC3, BCAM, BCL11A, BCL2A1, BCL2L10, BCL2L15, BDH1, BDKRB1, BEND7, BHLHE40, BHLHE41, BICC1, BICD2, BICDL2, BIN1, BIN2, BIRC3, BMAL2, BMERB1, BMP2, BMP4, BMP7, BNC1, BNIP3, BNIPL, BRME1, BSPRY, BST1, BTBD3, BTK, BTN3A1, BTN3A3, C11orf24, C11orf96, C12orf56, C16orf54, C1QA, C1QB, C1QC, C1QTNF1, C1QTNF3, C1QTNF5, C1R, C1S, C1orf115, C1orf162, C1orf54, C2, C20orf96, C21orf58, C2orf81, C3, C3AR1, C4A, C4B, C5AR1, C6orf141, CA11, CA2, CA9, CABLES1, CACNA2D3, CACNB1, CADM1, CADPS2, CALCRL, CALD1, CALHM2, CALHM6, CALML3, CALML4, CALML5, CAMK2N1, CAMKK1, CAMSAP1, CAMSAP3, CAPN14, CAPN5, CAPNS2, CAPS, CARD10, CARD11, CARD14, CARD16, CASP1, CASP14, CASP4, CASTOR1, CASZ1, CAV1, CAV2, CAVIN1, CAVIN3, CBR3, CC2D1A, CC2D2A, CCDC106, CCDC120, CCDC146, CCDC51, CCDC57, CCDC69, CCDC74A, CCDC74B, CCDC78, CCDC80, CCHCR1, CCL11, CCL13, CCL14, CCL18, CCL19, CCL2, CCL21, CCL22, CCL3, CCL3L3, CCL4, CCL4L2, CCL5, CCL8, CCN1, CCN2, CCN4, CCN5, CCND1, CCND2, CCPG1, CCR1, CCR2, CCR5, CCR7, CCRL2, CD109, CD14, CD163, CD163L1, CD164L2, CD1E, CD2, CD200, CD24, CD247, CD248, CD27, CD276, CD300A, CD300LF, CD302, CD320, CD33, CD34, CD37, CD38, CD3D, CD3E, CD3G, CD4, CD44, CD48, CD5, CD52, CD53, CD55, CD59, CD6, CD63, CD68, CD69, CD7, CD72, CD74, CD79A, CD79B, CD81, CD83, CD84, CD86, CD8A, CD8B, CD9, CD93, CD96, CDA, CDC42BPG, CDC42EP2, CDH11, CDH13, CDH24, CDH3, CDH5, CDK20, CDK5RAP3, CDK6, CDKN1A, CDKN2B, CDKN2C, CDKN2D, CDR2L, CDYL, CEACAM19, CEACAM21, CEACAM5, CEL, CELF2, CELSR2, CEMIP2, CENPT, CENPU, CENPV, CENPW, CEP112, CERCAM, CERKL, CERS3, CFAP144, CFAP20DC, CFAP251, CFAP36, CFAP410, CFB, CFD, CFP, CGB7, CGN, CGREF1, CH25H, CHDH, CHI3L1, CHI3L2, CHKA, CHL1, CHN1, CHPF, CHPT1, CHRD, CHRNB4, CHST10, CHST11, CHST15, CHST2, CHTF18, CIART, CIMAP1B, CITED4, CKMT1B, CLCA2, CLCA4, CLCF1, CLDN1, CLDN3, CLDN5, CLDN7, CLEC10A, CLEC12A, CLEC14A, CLEC3B, CLEC4A, CLEC4E, CLIC2, CLIC6, CLMB, CLMN, CLMP, CLTB, CLTCL1, CMBL, CMKLR1, CMTM3, CMTM4, CMTM7, CMTM8, CNFN, CNIH2, CNKSR1, CNKSR3, CNOT12, CNRIP1, COBL, COL12A1, COL14A1, COL15A1, COL17A1, COL18A1, COL1A1, COL1A2, COL27A1, COL3A1, COL4A1, COL4A2, COL4A5, COL5A2, COL5A3, COL6A1, COL6A2, COL6A3, COL7A1, COL8A1, COMMD3-BMI1, COMP, COMTD1, COQ10A, CORO1A, CORO6, COTL1, COXFA4L2, CP, CPA3, CPAMD8, CPD, CPEB4, CPED1, CPNE5, CPQ, CPT1B, CPVL, CPXM1, CPXM2, CPZ, CRACDL, CRACR2A, CRACR2B, CRCT1, CREB3L1, CREB3L2, CREBL2, CREG2, CRELD1, CRIP1, CRIP2, CRISPLD2, CRNN, CROCC, CRYBG2, CRYGS, CSAD, CSF1R, CSF2RA, CSF2RB, CSF3R, CSPG4, CSRP2, CST6, CST7, CSTA, CSTB, CTLA4, CTNNAL1, CTNNBIP1, CTSC, CTSF, CTSK, CTSL, CTSO, CTSS, CTSV, CTSW, CTSZ, CTXN1, CUEDC1, CUL9, CUTA, CX3CL1, CXCL1, CXCL10, CXCL11, CXCL12, CXCL13, CXCL17, CXCL2, CXCL3, CXCL5, CXCL6, CXCL8, CXCL9, CXCR2, CXCR3, CXCR4, CXCR6, CYB5R1, CYBB, CYBRD1, CYFIP2, CYP24A1, CYP26B1, CYP27A1, CYP27C1, CYP2C18, CYP2D6, CYP2D7, CYP2S1, CYP3A5, CYP4B1, CYP4F12, CYP4F3, CYP4X1, CYP7B1, CYRIA, CYSRT1, CYSTM1, CYTH4, CYTIP, D2HGDH, DAB2, DAP, DAPK1, DAPL1, DBI, DBNDD1, DBP, DCHS1, DCN, DCST2, DCUN1D3, DCUN1D5, DDAH1, DDAH2, DDR2, DDX60L, DEFB4A, DENND2C, DENND6B, DEPDC7, DEPTOR, DERL3, DGCR8, DGKA, DGKD, DGKQ, DHRS3, DHRS7, DIO2, DIPK1A, DIPK2A, DIPK2B, DIXDC1, DKK3, DLC1, DLK2, DLL1, DMKN, DMRTA2, DNAAF11, DNAAF3, DNAH14, DNAJB1, DNAJB2, DNAJB5, DNAJB9, DNAJC10, DNMT3B, DOCK10, DOCK11, DOCK2, DOCK4, DOCK8, DOK1, DOK2, DOK3, DOT1L, DPEP2, DPT, DPYSL2, DQX1, DSC2, DSC3, DSE, DSG3, DTX3, DTX4, DUOX1, DUOX2, DUOXA1, DUSP14, DUSP4, DUSP6, DUSP7, DUSP9, DXO, DYSF, E2F2, E2F5, E2F7, EBI3, EBP, ECHDC2, ECHDC3, ECI2, ECM1, ECM2, ECSCR, EDARADD, EDDM13, EDN2, EFEMP1, EFEMP2, EFHC1, EFHD1, EFNB1, EFS, EGFL6, EGFR, EGR2, EHD2, EHF, EIF2AK2, EIF2S1, EIF5A2, ELAPOR1, ELF3, ELMO1, ELOVL3, EMB, EMCN, EME2, EMID1, EMILIN1, EML1, EMP1, EMP3, ENAH, ENC1, ENG, ENO2, ENO3, ENPP2, ENTPD1, ENTPD6, ENTREP1, EPB41L1, EPB41L3, EPCAM, EPDR1, EPHA2, EPHB3, EPHB6, EPHX2, EPHX3, EPN3, EPOR, EPPK1, EPS8, EPS8L1, EPS8L2, ERCC2, ERGIC1, ERN2, ERO1A, ESM1, ESPL1, ESPN, ESR1, ESRP2, ETS1, ETV1, ETV4, EVA1A, EVI2A, EVI2B, EVPL, EVPLL, EXOC6B, EXT2, EYA2, F13A1, F2R, F3, FAABTP, FAAH, FABP5, FADS3, FAHD2B, FAM107B, FAM110A, FAM110C, FAM135A, FAM13A, FAM149A, FAM162A, FAM171A1, FAM174B, FAM193B, FAM221A, FAM229A, FAM229B, FAM25A, FAM3B, FAM78A, FAM89A, FAP, FARP1, FAS, FASLG, FAT2, FBF1, FBLIM1, FBLN2, FBLN5, FBN1, FBP1, FBXL2, FBXO27, FCER1G, FCGR1A, FCGR2A, FCGR2B, FCGR3A, FCGR3B, FCGRT, FCMR, FCN1, FCRL5, FDFT1, FERMT1, FERMT2, FERMT3, FEZ1, FFAR2, FGD2, FGD5, FGD6, FGF11, FGF7, FGFBP1, FGFR1, FGFR3, FGFR4, FGFRL1, FGL2, FGR, FHIP2B, FHL2, FILIP1L, FJX1, FKBP10, FKBP11, FKBP7, FLI1, FLNA, FLRT2, FLVCR2, FLYWCH1, FMNL1, FMNL2, FMO1, FMO4, FMOD, FN3K, FOLR2, FOSL1, FOXE1, FOXF2, FOXJ1, FOXN1, FOXP3, FPR1, FPR3, FRMD6, FRMD8, FRRS1, FRY, FRZB, FSCN1, FST, FSTL1, FSTL3, FSTL4, FUCA1, FUT3, FUT6, FUT8, FUZ, FXYD3, FXYD6, FYB1, FYN, FZD2, FZD4, G0S2, GAB3, GABRE, GABRQ, GALNT18, GALNT6, GAN, GAS7, GASK1B, GATA2, GBGT1, GBP1, GBP2, GBP4, GBP5, GBP6, GDF15, GEM, GFOD1, GFPT1, GFPT2, GGT1, GGT5, GGT6, GGT7, GGTA1, GIMAP1, GIMAP1-GIMAP5, GIMAP2, GIMAP4, GIMAP5, GIMAP6, GIMAP7, GIMAP8, GINS3, GIPC1, GIPC2, GJA4, GJB2, GJB3, GJB6, GJC1, GKAP1, GLB1L, GLB1L2, GLI4, GLIPR1, GLIPR2, GLIS2, GLRX, GLS, GLS2, GLT8D2, GLTP, GMDS, GMFG, GMPR, GNA15, GNAI1, GNAS, GNB3, GNG2, GNGT2, GNLY, GNS, GOLGA6L10, GOLGA6L9, GOLM1, GOLT1A, GPC1, GPC2, GPC4, GPR132, GPR157, GPR15LG, GPR160, GPR171, GPR183, GPR34, GPR35, GPR65, GPR68, GPR87, GPRC5B, GPRIN1, GPSM1, GPSM2, GPSM3, GPT, GPT2, GPX2, GPX8, GRAMD1A, GRAP2, GRB7, GREM1, GRHL1, GRHL3, GRIPAP1, GSDMC, GSDME, GTF2IRD1, GUCY1A1, GULP1, GYPC, GZMA, GZMB, GZMH, GZMK, GZMM, H2AC8, HAAO, HACD1, HADH, HAGHL, HAP1, HAS3, HAUS5, HAVCR2, HBEGF, HCAR2, HCAR3, HCK, HCLS1, HCN3, HCST, HDAC10, HDC, HELZ2, HEPH, HEPHL1, HERC3, HERPUD1, HES1, HES2, HES6, HID1, HIF1A, HILPDA, HK3, HLA-DMA, HLA-DMB, HLA-DOA, HLA-DOB, HLA-DPA1, HLA-DPB1, HLA-DQA1, HLA-DQA2, HLA-DQB1, HLA-DQB2, HLA-DRA, HLA-DRB1, HLA-DRB5, HLF, HMCN1, HMGB2, HMGN3, HMOX1, HNMT, HOMER3, HOOK2, HOXA1, HOXA10, HOXA11, HOXA13, HOXB3, HOXB5, HOXB6, HOXB9, HOXC10, HOXC13, HOXC6, HPRT1, HR, HRH1, HSD11B1, HSD17B1, HSD17B11, HSD17B2, HSF4, HSH2D, HSPB1, HVCN1, HYCC1, HYOU1, ICA1, ICAM1, ICAM2, ICAM3, ICOS, IDO1, IFFO1, IFFO2, IFI30, IFI6, IFIT2, IFIT3, IFITM2, IFT81, IGF1R, IGF2, IGF2BP2, IGFBP4, IGFBP6, IGFBP7, IGFL1, IGFLR1, IGLL5, IGSF3, IGSF6, IGSF9, IKBIP, IKZF1, IKZF2, IKZF3, IL10RA, IL11, IL12RB1, IL12RB2, IL16, IL17D, IL17RB, IL18BP, IL1A, IL1B, IL1R1, IL1R2, IL1RAP, IL20RB, IL21R, IL23A, IL24, IL2RA, IL2RB, IL2RG, IL33, IL36G, IL36RN, IL3RA, IL4I1, IL6ST, IL7R, IMPA2, INF2, INHBA, INKA1, INKA2, INPP5D, INPP5J, INPPL1, INSIG2, IPPK, IQCE, IQCK, IRAG2, IRF1, IRF4, IRF5, IRF8, IRS2, IRX2, IRX3, IRX5, ISG15, ISLR, ISYNA1, ITGA1, ITGA11, ITGA3, ITGA4, ITGA5, ITGA6, ITGA7, ITGAL, ITGAM, ITGAX, ITGB1, ITGB2, ITGB4, ITGB7, ITK, ITM2A, ITM2C, ITPR2, IVD, IVL, IZUMO4, JAG2, JAK3, JAM2, JAM3, JAML, JARID2, JCHAIN, JMJD7, JMJD7-PLA2G4B, JSRP1, JUN, JUP, KANK2, KATNAL2, KAZALD1, KAZN, KBTBD12, KCNAB2, KCNJ8, KCNMA1, KCNN4, KCNQ1, KCTD11, KCTD12, KCTD14, KCTD17, KDELR1, KDELR3, KDM5B, KDR, KIF7, KIF9, KIFC2, KIFC3, KIRREL1, KLC3, KLF10, KLF4, KLF5, KLF6, KLF7, KLF8, KLHDC9, KLHL17, KLHL21, KLHL23, KLHL6, KLK10, KLK12, KLK13, KLK5, KLK6, KLK7, KLK8, KLRB1, KLRD1, KLRK1, KREMEN1, KRI1, KRT10, KRT13, KRT14, KRT15, KRT16, KRT17, KRT18, KRT19, KRT5, KRT6A, KRT6B, KRT6C, KRT7, KRT78, KRT8, KRTDAP, KYAT1, KYNU, LAD1, LAIR1, LAMA2, LAMA3, LAMB1, LAMB2, LAMB3, LAMC1, LAMC2, LAMC3, LAMP5, LAP3, LAPTM5, LARP6, LAT2, LBH, LCAT, LCK, LCP1, LCP2, LDAF1, LDB2, LDHA, LDHD, LDLR, LDLRAD3, LDLRAD4, LDOC1, LEF1, LETM2, LFNG, LGALS1, LGALS2, LGALS7, LGALS7B, LGALS9C, LGMN, LHFPL2, LHFPL6, LIF, LILRA5, LILRA6, LILRB1, LILRB2, LILRB3, LILRB4, LIMA1, LIMD2, LIN7B, LIPA, LIPE, LIPG, LLGL2, LMCD1, LMNTD2, LMO2, LMOD1, LNX1, LOC730098, LOXL1, LOXL2, LPAR3, LPAR6, LPCAT1, LPIN2, LPIN3, LPXN, LRATD1, LRFN4, LRIG1, LRP1, LRP12, LRP3, LRP5, LRRC25, LRRC32, LRRC56, LST1, LTB, LTB4R, LTB4R2, LTBP3, LUM, LXN, LY6D, LY6G6C, LY6K, LY86, LY9, LY96, LYL1, LYLDT1, LYPD1, LYPD3, LYPD6B, LYZ, LZTS3, MAB21L4, MAF, MAGED1, MAGED2, MAGED4B, MAGEH1, MAL, MAL2, MALL, MAMDC4, MAN1A1, MAOA, MAP1S, MAP3K12, MAP3K20, MAP3K6, MAP4K1, MAP4K4, MAP7D3, MAPK10, MAPK12, MAPK15, MAPK8IP1, MAPKBP1, MAPRE2, MARCHF1, MARCKSL1, MARK1, MARVELD1, MASP1, MATCAP1, MBD6, MCF2L, MCOLN2, MCOLN3, MCTP1, MDFI, MDFIC, ME3, MEAK7, MEF2C, MEGF6, MEI1, MEIS1, MERTK, MEST, MET, METRN, METTL8, MFAP2, MFAP3, MFAP4, MFAP5, MFNG, MGAT3, MGAT4A, MGP, MICAL2, MICALL2, MID1, MIGA2, MILR1, MIMS1, MINK1, MISP, MISP3, MITF, MKNK2, MLPH, MMD, MMEL1, MMP1, MMP10, MMP11, MMP12, MMP13, MMP15, MMP19, MMP2, MMP28, MMP3, MMP9, MNDA, MNS1, MOB3B, MORC4, MOXD1, MPDZ, MPEG1, MPP1, MPZL2, MRAP2, MRAS, MRC1, MRGPRF, MRPL33, MRPS17, MS4A1, MS4A4A, MS4A6A, MS4A7, MSANTD3, MSC, MSI2, MSLN, MSN, MSR1, MSX2, MT-ND1, MT1X, MT2A, MTARC2, MTSS1, MUC1, MUC15, MUC16, MUC21, MUC4, MVK, MXD1, MXD3, MXRA8, MYADM, MYB, MYC, MYCL, MYH10, MYH14, MYL9, MYLK, MYO15B, MYO1B, MYO1F, MYO1G, MYO3A, MYO5A, MYO5C, MYRF, MZB1, N4BP3, NAAA, NAALADL1, NABP1, NAMPT, NAT14, NBEAL2, NCF1, NCF2, NCF4, NCKAP1L, NCS1, NDRG1, NDRG2, NDRG4, NECAB3, NECTIN1, NECTIN4, NEDD4, NEDD9, NEIL1, NEK6, NEURL1B, NFAM1, NFASC, NFATC2, NFATC4, NFIB, NHERF1, NHERF2, NID1, NID2, NIPAL1, NIPAL2, NIPAL4, NKG7, NLRC3, NMB, NME4, NMNAT3, NMU, NNMT, NOCT, NOL4L, NOTCH3, NOXA1, NOXO1, NPDC1, NPHP1, NPIPB15, NPL, NPR2, NPW, NR1D1, NR1H3, NR2F1, NR2F2, NR4A1, NRG1, NRIP1, NRIP3, NRP1, NRP2, NRROS, NSG1, NT5E, NTF4, NTRK2, NUAK2, NUCB2, NUDT8, NUPR1, NXPH4, OAS3, OBSL1, OLFML1, OLFML2B, OLFML3, OLR1, OPLAH, ORAI2, OSBPL5, OSBPL7, OSBPL8, OSCAR, OSM, OSMR, OTUD1, OTULINL, OVOL1, P2RX5, P2RX7, P2RY1, P2RY10, P2RY13, P2RY2, P2RY6, P3H2, P3H3, P3H4, P4HTM, PABPC1L, PADI1, PADI2, PADI3, PAG1, PAK6, PALM, PAMR1, PANX1, PAPSS2, PAQR5, PARD3, PARD6G, PARM1, PARP15, PARP8, PARVB, PARVG, PATZ1, PAX8, PAX9, PCDH18, PCOLCE, PCOLCE2, PCP2, PCP4L1, PCSK6, PDCD1, PDCD1LG2, PDE4A, PDE4B, PDE9A, PDGFA, PDGFC, PDGFRA, PDGFRB, PDGFRL, PDP1, PDPN, PDXP, PEAR1, PECAM1, PECR, PEG10, PER3, PERM1, PERP, PFKFB3, PFKFB4, PGAP6, PGD, PGF, PGK1, PGLYRP3, PGLYRP4, PGM2, PGPEP1, PHC1, PHGDH, PHLDA1, PHLDA2, PHLDA3, PHLDB1, PHLDB2, PHLDB3, PHYH, PI3, PIDD1, PIERCE1, PIGR, PIK3AP1, PIK3CD, PIK3R1, PIK3R2, PIK3R5, PILRA, PIM1, PIM2, PIP4P2, PIR, PITHD1, PITPNM3, PITX1, PKDCC, PKIA, PKIG, PKN1, PKN3, PKP1, PKP2, PKP3, PLA2G4B, PLA2G4E, PLA2G4F, PLA2G6, PLA2G7, PLAAT3, PLAAT4, PLAGL1, PLAU, PLAUR, PLCB2, PLCD1, PLCD3, PLCG2, PLCH2, PLCL2, PLD1, PLD4, PLEK, PLEK2, PLEKHA6, PLEKHA7, PLEKHB1, PLEKHG5, PLEKHG6, PLEKHH3, PLEKHN1, PLEKHO1, PLEKHO2, PLK2, PLOD3, PLP2, PLPP5, PLS3, PLSCR3, PLTP, PLVAP, PLXDC2, PLXNA2, PLXNB1, PLXNB3, PLXNC1, PLXND1, PMAIP1, PMP22, PNCK, PNKD, PNPLA2, PODN, PODXL, POF1B, POFUT2, POLR3G, PON2, POSTN, POU2AF1, POU2F2, PPARD, PPARG, PPFIA4, PPFIBP2, PPL, PPM1J, PPP1R13B, PPP1R13L, PPP1R14C, PPP1R16B, PPP1R3E, PPP2R2C, PPP2R3B, PRCP, PRELP, PREX1, PRF1, PRICKLE3, PRIMA1, PRKAR1B, PRKAR2B, PRKCA, PRKCB, PRKX, PRNP, PROCR, PROM2, PROSER2, PRR15, PRR15L, PRRG4, PRRT2, PRRX1, PRSS22, PRSS23, PRSS27, PRXL2B, PSAP, PSORS1C1, PSTPIP1, PTAFR, PTGDS, PTGER4, PTGES, PTGS1, PTGS2, PTHLH, PTOV1, PTP4A1, PTPN22, PTPN7, PTPRC, PTPRCAP, PTPRG, PTPRJ, PTPRM, PTPRO, PTPRU, PTPRZ1, PTTG1, PVR, PVRIG, PXDN, PXN, PYCR1, PYGL, PYHIN1, PYROXD2, QPCT, QPRT, RAB11FIP3, RAB17, RAB20, RAB26, RAB30, RAB31, RAB34, RAB36, RAB37, RAB38, RAB7B, RAB8B, RAC1, RAC2, RAC3, RAD9A, RADX, RAET1G, RAET1L, RAMP1, RAMP3, RANBP17, RAP1GAP, RAPGEFL1, RARB, RARRES1, RARRES2, RASA3, RASAL3, RASD1, RASGRP1, RASGRP2, RASGRP3, RASL11A, RASSF10, RASSF2, RASSF4, RASSF5, RBBP8NL, RBMS2, RBP5, RBPMS, RCC2, RCN1, RCN3, RCSD1, RDH13, RDH5, REEP4, RELCH, RENBP, REPIN1, RESF1, RETREG1, RFC4, RFK, RFTN1, RGCC, RGL1, RGMA, RGS1, RGS10, RGS12, RGS14, RGS20, RGS4, RGS5, RHBDL1, RHBDL2, RHCG, RHOBTB1, RHOBTB2, RHOD, RHOH, RHOJ, RHOV, RHPN1, RHPN2, RIBC2, RIGI, RIMKLB, RIN1, RIPK4, RIPOR2, RMI2, RNASE1, RNASE2, RNASE4, RNASE6, RNASE7, RNF157, RNF168, RNF183, RNF207, RNF217, RNF223, RNFT2, RORC, RPP40, RPS27L, RPS6KL1, RRAD, RRAS2, RTKN2, RTN1, RUBCNL, S100A10, S100A11, S100A12, S100A13, S100A14, S100A2, S100A3, S100A4, S100A7, S100A8, S100A9, S1PR1, S1PR3, S1PR4, S1PR5, SAA1, SACK1A, SACK1B, SACK1C, SACK1F, SACK1G, SAMD1, SAMD3, SAMD4A, SAMD9, SAMD9L, SAMHD1, SAMSN1, SARM1, SASH3, SBK1, SBSN, SCARB1, SCARF2, SCCPDH, SCEL, SCIMP, SCN1B, SCNN1B, SCNN1G, SCO2, SCUBE2, SDC1, SDC2, SDC3, SDCBP2, SDR9C7, SDS, SEC14L2, SEL1L, SEL1L3, SELENBP1, SELENOM, SELENOP, SELL, SELP, SELPLG, SEMA3B, SEMA3F, SEMA4B, SEMA4G, SEMA7A, SEPTIN1, SEPTIN10, SEPTIN3, SEPTIN4, SEPTIN6, SERINC2, SERPINA1, SERPINB1, SERPINB13, SERPINB3, SERPINB5, SERPINB7, SERPINB9, SERPINE1, SERPINF1, SERPING1, SERPINH1, SEZ6L2, SFN, SFRP1, SFRP2, SFRP4, SGCE, SGPP1, SH2B3, SH2D1A, SH2D2A, SH2D3C, SH2D4A, SH3BGRL, SH3BGRL2, SH3BP4, SH3BP5, SH3KBP1, SH3RF2, SHC1, SHC2, SHISA4, SHROOM2, SHROOM3, SIGLEC1, SIGLEC10, SIGLEC12, SIGLEC7, SIGLEC9, SIM2, SIPA1L2, SIRPA, SIRPG, SIT1, SLA, SLA2, SLAMF6, SLAMF7, SLAMF8, SLC10A6, SLC11A1, SLC12A2, SLC12A7, SLC15A2, SLC15A3, SLC16A1, SLC16A5, SLC17A9, SLC1A3, SLC22A23, SLC22A3, SLC23A3, SLC25A27, SLC25A29, SLC26A6, SLC27A4, SLC28A3, SLC29A2, SLC2A1, SLC2A10, SLC2A11, SLC2A3, SLC2A9, SLC31A2, SLC38A1, SLC38A2, SLC38A5, SLC39A10, SLC39A14, SLC39A7, SLC40A1, SLC41A2, SLC43A1, SLC43A2, SLC44A3, SLC44A4, SLC46A1, SLC46A3, SLC4A11, SLC51A, SLC52A1, SLC66A3, SLC6A11, SLC6A8, SLC6A9, SLC7A5, SLC7A7, SLC9A9, SLC9D1, SLCO2B1, SLCO4A1, SLFN11, SLFN5, SMAP2, SMARCA1, SMARCD3, SMC1B, SMIM10, SMIM5, SMOC2, SMOX, SMPDL3B, SMTN, SMYD3, SNAI2, SNAPC1, SNCAIP, SNED1, SNTB1, SNX10, SNX20, SOCS3, SOD2, SOD3, SORBS2, SOWAHB, SOWAHC, SOX13, SOX15, SOX2, SOX21, SOX7, SOX9, SP140, SPACA6, SPAG17, SPARCL1, SPATA13, SPATA20, SPATA6, SPCS3, SPHK1, SPI1, SPINK5, SPINK7, SPIRE2, SPN, SPOCD1, SPOCK1, SPOCK2, SPON1, SPON2, SPP1, SPRR1A, SPRR1B, SPRR2A, SPRR2D, SPRR2E, SPRR2F, SPRR3, SPRY1, SPTBN5, SQLE, SREBF1, SREBF2, SRGN, SRI, SRRM3, SSBP2, SSPN, ST3GAL4, ST3GAL5, ST6GAL1, ST6GALNAC2, ST8SIA4, STAB1, STAP2, STARD10, STARD13, STAT1, STAT4, STC2, STEAP1B, STK17A, STK17B, STK36, STMN1, STMN3, STON2, STRIP2, STX11, STX19, STX1A, STYK1, SUGCT, SULF1, SULF2, SULT1A1, SULT1A4, SULT2B1, SUSD3, SUSD4, SVIP, SYBU, SYCE1L, SYCE2, SYNE1, SYNE4, SYNPO, SYNPO2, SYT11, SYT7, SYTL1, TACC2, TACSTD2, TAF1D, TAGAP, TAGLN, TAX1BP3, TBC1D10C, TBC1D16, TBC1D2, TBC1D3B, TBC1D3L, TBX6, TBXAS1, TCAF2, TCEA2, TCEAL3, TCEAL9, TCF4, TCN2, TCP11, TCP11L1, TCTN1, TCTN3, TDO2, TECR, TEF, TELO2, TENT5B, TENT5C, TESC, TESK2, TFCP2L1, TFEC, TFF3, TFPI, TFR2, TGFA, TGFB1, TGFB1I1, TGFB3, TGFBI, TGFBR2, TGM1, TGM2, TGM5, THBD, THBS1, THEMIS2, THRA, THSD1, THY1, TIAM1, TIE1, TIGIT, TIMP1, TIMP2, TIMP3, TINAGL1, TINCR, TIPE2, TLCD4, TLCD5, TLE2, TLN2, TLR1, TLR4, TM4SF18, TM4SF19, TM6SF1, TMC4, TMC5, TMC8, TMCC3, TMEM119, TMEM125, TMEM134, TMEM140, TMEM154, TMEM158, TMEM176A, TMEM176B, TMEM184A, TMEM204, TMEM205, TMEM231, TMEM263, TMEM273, TMEM40, TMEM44, TMEM47, TMEM50B, TMEM63A, TMEM63C, TMEM79, TMEM86A, TMEM8B, TMEM91, TMEM97, TMEM98, TMIGD3, TMPRSS11A, TMPRSS11B, TMPRSS11D, TMPRSS11E, TMPRSS11F, TMPRSS2, TMPRSS3, TMPRSS4, TNF, TNFAIP3, TNFAIP6, TNFRSF12A, TNFRSF17, TNFRSF19, TNFRSF1B, TNFRSF25, TNFRSF4, TNFSF10, TNFSF12, TNFSF13, TNFSF13B, TNFSF9, TNK1, TNK2, TNNI3, TNNT1, TNNT2, TNPO1, TNS1, TNS2, TNS3, TNXB, TOLLIP, TOM1L2, TOP1MT, TP53AIP1, TP53I11, TP63, TP73, TPD52L1, TPM1, TPM2, TPSAB1, TPSB2, TRAF1, TRAF3IP2, TRAF3IP3, TRANK1, TRAPPC6A, TREM1, TREM2, TRIB3, TRIM16, TRIM29, TRIM31, TRIM45, TRIM59, TRIM69, TRIM7, TRIM73, TRIM8, TRO, TRPV2, TRPV3, TRPV6, TSC22D1, TSC22D2, TSHZ2, TSPAN1, TSPAN10, TSPAN11, TSPAN12, TSPAN13, TSPAN15, TSPAN3, TSPAN32, TSPAN33, TSPAN4, TSPAN5, TSPOAP1, TSPYL4, TST, TTC22, TTC7B, TTC9, TTLL3, TUBA1A, TUBB2A, TUBB3, TUBB6, TUFT1, TYMP, TYROBP, UBA6, UBD, UCN2, UCP2, UGT8, ULBP2, ULK1, UNC5B, UPP1, UTRN, VAMP5, VANGL2, VASH1, VASN, VAV1, VAV2, VAV3, VCAM1, VCAN, VEZF1, VILL, VIM, VIPR1, VLDLR, VNN2, VPS9D1, VSIG10L, VSIG4, VSNL1, VWA7, VWF, WARS1, WAS, WDFY4, WDR54, WDR86, WFDC1, WFDC2, WFDC5, WFS1, WIPF1, WNK2, WNT2, WNT2B, WNT9A, WTIP, WWC1, WWC2, XBP1, XCL2, XDH, XG, XPR1, YAP1, YBX2, YJU2B, ZAP70, ZBED2, ZBED3, ZBP1, ZBTB10, ZBTB38, ZBTB43, ZBTB7C, ZCCHC24, ZCWPW1, ZEB1, ZEB2, ZFR2, ZIC2, ZNF114, ZNF185, ZNF219, ZNF239, ZNF385A, ZNF395, ZNF419, ZNF428, ZNF444, ZNF506, ZNF541, ZNF579, ZNF618, ZNF662, ZNF683, ZNF703, ZNF750, ZNF775, ZP3, ZSCAN18

Column: 12943_2025_2256_MOESM4_ESM.xlsx-Table_S3B_-_Prot-Unnamed_2
Genes (1222): ABCA6, ABCA8, ABCC3, ABI3, ABI3BP, ACAP1, ACE, ACOT9, ACSF2, ACSS3, ACTN1, ACYP1, ADA2, ADAM10, ADAMTS2, ADAMTSL4, ADGRA2, ADGRG3, ADH7, ADIPOQ, ADSS1, AEBP1, AFAP1L1, AGR2, AGR3, AGRN, AHNAK2, AIF1, AIM2, AJUBA, AK4, AKAP12, AKT3, ALCAM, ALDH1A1, ALDH1A2, ALDH1A3, ALDH1L2, ALDH3A1, ALDH3A2, ALDH4A1, ALS2CL, AMBP, AMOTL2, AMPH, ANGPTL2, ANGPTL4, ANK2, ANK3, ANKRD35, ANKRD44, ANLN, ANO10, ANOS1, ANTXR1, ANXA3, ANXA6, ANXA8L1, AOC1, AOC3, AOX1, AP1M2, AP1S3, APBB1IP, APOBEC3D, APOH, APOL2, APOL3, APP, AQP1, ARFGEF3, ARG1, ARHGAP15, ARHGAP25, ARHGAP30, ARHGAP45, ARHGAP9, ARHGDIB, ARHGEF10, ARL1, ARMCX1, ASPN, ASRGL1, ATAD2, ATF3, AZGP1, B4GALT1, BACE2, BANK1, BCAM, BCAR1, BCAR3, BCL2L15, BDH1, BGN, BICC1, BIN2, BMP1, BNC1, BPI, BSG, BST1, BTK, BTN3A1, BTN3A2, BZW1, C11orf96, C19orf33, C1QB, C1QC, C1R, C1S, C1orf116, C1orf198, C3, C6, C6orf132, C8A, C8B, C9, CA12, CA4, CAB39L, CACHD1, CACNA2D1, CADM1, CALB2, CALD1, CALHM5, CALHM6, CALML3, CAMP, CANT1, CAP2, CAPN5, CARD10, CARMIL2, CASP10, CASP4, CASZ1, CAV1, CAV2, CAVIN1, CAVIN2, CAVIN3, CBR1, CCDC51, CCDC80, CCL19, CCL21, CCN2, CCN5, CCND1, CCNE2, CCR1, CCRL2, CD151, CD163, CD163L1, CD177, CD2, CD200, CD247, CD27, CD274, CD276, CD300LF, CD320, CD34, CD37, CD38, CD3D, CD3E, CD3G, CD4, CD44, CD46, CD47, CD48, CD5, CD53, CD55, CD6, CD69, CD72, CD79A, CD81, CD84, CD8A, CDA, CDH11, CDH13, CDH2, CDH3, CDK1, CDK6, CDKN1A, CEACAM8, CENPU, CENPV, CENPX, CERS3, CES2, CFD, CFHR1, CFHR5, CFI, CGNL1, CHAF1A, CHIT1, CHORDC1, CHRD, CIB1, CILP, CKAP2, CKAP2L, CLDN3, CLEC11A, CLEC2B, CLEC3B, CLGN, CLIC2, CLIC5, CLIC6, CLMN, CLU, CMA1, CMBL, CMTM3, CNN1, CNRIP1, CNTN1, COBL, COBLL1, COL10A1, COL11A1, COL12A1, COL14A1, COL15A1, COL16A1, COL17A1, COL1A1, COL1A2, COL21A1, COL28A1, COL2A1, COL3A1, COL5A1, COL5A2, COL6A1, COL6A2, COL6A3, COL6A5, COL6A6, COL7A1, COL8A1, COLEC12, COMP, CORO1A, CORO2B, COTL1, COX17, COX7A1, COXFA4L2, CPA3, CPA4, CPD, CPM, CPQ, CPVL, CPXM1, CPZ, CR1, CRISP3, CRTAC1, CRYAB, CSGALNACT1, CSNK1A1, CSPG4, CSRP1, CSTB, CTHRC1, CTSH, CTSK, CTSL, CTSS, CTSV, CXADR, CXCL1, CXCL12, CXCL14, CXCL5, CXCL8, CYBB, CYBRD1, CYP27A1, CYP7B1, DAAM2, DAB2, DAPL1, DBI, DCLK1, DCN, DCUN1D5, DDAH1, DDAH2, DDR2, DDX60, DDX60L, DEFA3, DENND1C, DES, DHPS, DHRS3, DHRS9, DIPK2A, DLG1, DNAJB1, DNM1, DOCK10, DOCK2, DOCK8, DOK2, DPEP1, DPP4, DPT, DPY19L3, DPYD, DPYSL3, DSC2, DSC3, DSG3, DSP, DST, DTNA, DUSP9, ECH1, ECM2, EDNRA, EFEMP1, EFEMP2, EFHD1, EFNA1, EFNB1, EGFR, EHD2, EHF, ELAPOR1, ELMO1, ELMO3, ELN, EMILIN1, EMILIN3, EMP2, EMP3, ENPP1, ENPP4, ENSA, ENTPD1, ENTPD6, EPB41L1, EPB41L2, EPB41L3, EPCAM, EPDR1, EPPK1, EPS8, ERO1A, ERP29, EVL, F10, F13A1, F13B, F3, FA2H, FABP3, FABP5, FADS1, FADS3, FAM107B, FAP, FARP1, FAT1, FBLN1, FBLN2, FBLN5, FBLN7, FBN1, FBN2, FBP1, FBXO2, FCAR, FCER1G, FCGR1A, FCGR3B, FCN1, FERMT1, FERMT2, FERMT3, FETUB, FGA, FGB, FGD6, FGF2, FGG, FGL2, FGR, FHL1, FHL2, FILIP1L, FKBP10, FKBP14, FKBP7, FLNB, FLNC, FLRT3, FMNL1, FMO1, FMOD, FNBP1, FOLR1, FOLR2, FOSL1, FOXP3, FRY, FRZB, FSCN1, FST, FTH1, FTL, FURIN, FYB1, FZD1, GABRP, GALM, GALNT12, GALNT2, GALNT3, GALNT5, GALNT6, GALNT7, GAS7, GASK1B, GBP1, GBP2, GBP4, GBP5, GBP6, GCH1, GDA, GDF15, GFPT2, GGT5, GIMAP1, GIMAP4, GIMAP5, GIMAP7, GIMAP8, GIPC1, GIPC2, GJA1, GJB3, GJB6, GLT8D2, GMDS, GMFG, GNA15, GNAO1, GNG2, GNG7, GOLM1, GOLPH3, GP1BA, GP1BB, GPC4, GPC6, GPR84, GPRC5A, GPSM3, GPX2, GPX3, GPX8, GRAP2, GREM1, GRHL1, GRHL2, GRHL3, GSDMB, GSDME, GSN, GSTM2, GULP1, GZMA, GZMB, GZMH, GZMK, GZMM, H1-0, HAAO, HAT1, HCLS1, HDGFL3, HELZ2, HEPH, HEPHL1, HERC5, HERC6, HEXD, HGD, HID1, HK2, HK3, HKDC1, HLA-B, HLA-C, HLA-DMA, HLA-DMB, HLA-DOA, HLA-DPA1, HLA-DQB1, HLA-DRA, HLA-DRB1, HLA-F, HMCN1, HMGA2, HMGB3, HMGN3, HMGN4, HMGN5, HNMT, HOMER3, HOPX, HOXA13, HSD17B2, HSD17B6, HSPA12A, HSPA12B, HSPA2, HSPA4L, HSPB1, HSPB6, HSPD1, HSPG2, HSPH1, HTRA1, HTRA3, HVCN1, IARS1, ICA1, ICAM1, ICOS, IDO1, IFFO2, IFI30, IFI44, IFI44L, IFIT1, IFIT3, IGF1R, IGF2, IGF2BP1, IGF2BP2, IGFBP6, IKBIP, IKZF1, IKZF3, IL16, IL1A, IL32, IL33, IL4I1, IMPA2, INA, INHBA, INPP1, INPP5D, IQGAP2, IQGAP3, IRAG1, IRAG2, IRF4, IRF5, IRF8, ISG15, ISLR, ITGA11, ITGA3, ITGA5, ITGA6, ITGA7, ITGA8, ITGAE, ITGAL, ITGAM, ITGAX, ITGB2, ITGB3, ITGB4, ITGB5, ITGB7, ITIH1, ITIH3, ITSN1, IVL, IVNS1ABP, JAM3, JCHAIN, JUN, JUP, KALRN, KANK2, KCNAB2, KCNMA1, KCTD14, KCTD15, KCTD21, KHDRBS3, KIF11, KIFC3, KLC3, KLK10, KLK13, KRT12, KRT13, KRT14, KRT15, KRT16, KRT17, KRT18, KRT3, KRT5, KRT6A, KRT7, KRT79, KRT8, KTN1, KYNU, L1CAM, L3HYPDH, LACTB, LAD1, LAIR1, LAMA2, LAMA3, LAMA4, LAMB2, LAMB3, LAMC2, LAMP3, LAP3, LBP, LCK, LCN2, LCP1, LCP2, LDHA, LDLR, LGALS1, LGALS3BP, LILRB1, LILRB4, LILRB5, LIMA1, LIMCH1, LIMD2, LIMS2, LMOD1, LOXL1, LOXL2, LPAR1, LPCAT1, LPP, LPXN, LRP1, LRRC15, LRRC8A, LSAMP, LSP1, LTBP1, LTBP2, LTBP3, LTBP4, LTF, LUC7L, LUM, LY6D, LY6K, LYPD3, LYZ, MAB21L4, MAMDC2, MAN1C1, MANSC1, MAOA, MAOB, MAP1A, MAP1B, MAP4K1, MAP7D1, MAPK13, MATN2, MBOAT2, MCEMP1, MCF2L, MCM3, MCM4, MCM5, MCM6, ME3, MEAK7, MECOM, MECP2, MEFV, MEST, MET, MFAP2, MFAP4, MFAP5, MGAM, MGP, MGST1, MICAL1, MICAL2, MICALL1, MISP, MMP1, MMP11, MMP14, MMP2, MMP3, MMP8, MMP9, MMRN1, MNDA, MOB3B, MOXD1, MPO, MPRIP, MRC1, MRC2, MRGPRF, MS4A1, MSR1, MSRB3, MTARC2, MTCL1, MTHFD1L, MTHFD2, MUC1, MUC13, MUC16, MUC4, MVK, MX1, MXRA7, MXRA8, MYADM, MYEF2, MYH10, MYH11, MYL9, MYLK, MYO1B, MYO1G, MYO5C, MYOM3, MYORG, N4BP3, NAAA, NAV1, NBEA, NCAM1, NCF4, NCKAP1L, NCS1, NDC80, NDRG1, NDRG2, NDRG4, NECTIN4, NEFM, NEGR1, NEXN, NFATC2, NFATC4, NFIA, NFIB, NFIX, NLRC3, NLRP2, NMI, NNMT, NOSTRIN, NPL, NPR2, NRG1, NT5C3A, NT5DC3, NT5E, NUSAP1, OAS1, OAS2, OAS3, OCIAD2, OGFOD2, OGN, OLFML1, OLFML3, OLR1, OMD, P2RX7, P3H2, P3H3, P4HA2, P4HTM, PACSIN1, PADI4, PAK6, PALLD, PALM, PAM, PAMR1, PANX1, PAPLN, PAPPA, PAPSS2, PARD6B, PARVA, PARVG, PAX9, PCOLCE, PCP4L1, PDE3A, PDE4D, PDE5A, PDGFRA, PDGFRB, PDLIM3, PDLIM7, PERP, PGAM2, PGM2L1, PGM5, PGR, PHLDA1, PHLDA2, PHLDB1, PHLDB2, PHYKPL, PI16, PICK1, PID1, PIK3CD, PITX1, PKM, PKMYT1, PKP1, PKP2, PKP3, PLAU, PLAUR, PLCB2, PLCB4, PLCG2, PLD4, PLEK, PLEK2, PLEKHA1, PLEKHA6, PLEKHO1, PLEKHO2, PLOD2, PLOD3, PLPP1, PLPP3, PLS1, PLS3, PLTP, PLVAP, PLXDC2, PLXNC1, PODN, POF1B, POLD3, POLR1D, PON2, POSTN, PPBP, PPFIA3, PPM1H, PPP1R12B, PPP1R14C, PPP2R3A, PRELP, PRG2, PRKAR2B, PRKCA, PRKCB, PRKD1, PRKG1, PRMT3, PRNP, PROCR, PROM1, PROM2, PROSER2, PRPH, PRRX1, PRSS23, PRTN3, PSAT1, PSME1, PSME2, PSTPIP1, PTGDS, PTGIS, PTGS2, PTN, PTPN12, PTPN22, PTPN6, PTPN7, PTPRC, PTPRCAP, PTPRM, PTPRZ1, PTS, PTX3, PVR, PXDN, PXMP2, PXN, PYCR1, PYGL, PYGM, PYHIN1, QPRT, RAB23, RAB37, RAB38, RAB3IL1, RAC2, RARRES2, RASA3, RASAL3, RBM28, RBMS2, RBMS3, RBP5, RBPMS, RCN3, RCSD1, RECK, RENBP, RERG, RETN, RFK, RFTN1, RGN, RHPN2, RIGI, RIN1, RIPOR2, RNASE1, RNASE7, ROR2, RPS6KA5, RRAD, RRAS2, RRM2, RSAD2, RTN1, RUNDC1, RUNX3, S100A10, S100A12, S100A13, S100A2, SAA1, SACK1A, SACK1B, SACK1F, SACK1G, SAMHD1, SAMSN1, SARDH, SARM1, SASH3, SBSPON, SCARB1, SCEL, SCML2, SDC1, SDC2, SDHAF2, SDHAF4, SEC11C, SELENBP1, SELENOM, SELP, SEMA4B, SEPTIN1, SEPTIN6, SERPINA3, SERPINB10, SERPINB13, SERPINB4, SERPINB5, SERPINB7, SERPINE1, SERPINE2, SERPINF1, SFN, SFRP1, SFRP2, SFRP4, SFXN2, SGCB, SGCD, SGCE, SGPP1, SGSM3, SH2D1A, SH3BGRL2, SH3KBP1, SKAP1, SLAMF1, SLAMF6, SLAMF7, SLC12A2, SLC12A7, SLC16A1, SLC16A3, SLC19A1, SLC1A5, SLC20A1, SLC20A2, SLC25A22, SLC29A3, SLC2A1, SLC2A13, SLC2A3, SLC2A5, SLC34A2, SLC38A1, SLC38A2, SLC38A5, SLC39A14, SLC3A2, SLC43A2, SLC44A4, SLC5A1, SLC7A5, SLC9A9, SLCO2A1, SLFN11, SLFN5, SLIT2, SLIT3, SMCO3, SMOC1, SMPDL3A, SMPDL3B, SMYD2, SNED1, SNX20, SOD3, SORBS1, SORBS2, SORBS3, SOWAHC, SOX15, SOX9, SPARC, SPARCL1, SPATA13, SPATS2, SPINK5, SPINT2, SPN, SPRR1B, SRPX, SRPX2, SSC5D, ST3GAL4, ST6GAL1, STAP2, STARD5, STAT1, STK17A, STK17B, STMN1, STRA6, STRIP2, STX2, SUGCT, SULF2, SULT1A1, SULT1A3, SUSD2, SVEP1, SYNC, SYNE1, SYNE3, SYNPO2, TACC2, TACSTD2, TAGLN, TAP2, TBC1D10C, TBC1D2, TC2N, TCF4, TCL1A, TCP11L1, TENM2, TESC, TFAP2C, TFRC, TGFB1I1, TGFB2, TGFB3, TGFBI, TGM1, TGM2, THBS1, THBS2, THBS3, THBS4, THEMIS, THEMIS2, THSD4, THY1, TIMP1, TIMP2, TIMP3, TINAGL1, TJP3, TKT, TLN2, TLR7, TLR8, TM6SF1, TMBIM6, TMC4, TMEM119, TMEM231, TMEM79, TMOD1, TMPRSS11A, TMPRSS11D, TMSB10, TMSB4X, TMT1A, TMT1B, TNC, TNFAIP6, TNFRSF10A, TNFRSF6B, TNS1, TNS2, TNS4, TNXB, TP53I11, TP63, TPD52L1, TPM1, TPM2, TPM4, TPSAB1, TRAF1, TRAF3IP3, TRIM16, TRIM29, TRIM36, TSPAN1, TSPAN13, TSPAN4, TSPAN8, TSPAN9, TSPYL5, TTC9, TTPAL, TUBB3, TUBB6, TUFT1, UAP1, UBASH3A, UBE2C, UBE2L6, UBE2Q2, UGT8, UPP1, UTRN, VASN, VAT1, VAV1, VAV2, VCAM1, VCAN, VILL, VIM, VSNL1, VTN, VWA2, VWF, WARS1, WAS, WDFY4, WDR75, WFS1, WIPF1, WNT5A, WWC1, XAF1, XXYLT1, ZAP70, ZBTB20, ZCCHC24, ZEB1, ZNF185, ZNF385A
